Paper: PMC11943422
Source: Rummagene, which extracts columns of genes from supplementary tables. Genes are given as human symbols even where the study used another organism, and not in the table's order.

Column: ijms-26-02791.nxml-Table_1-Gene
Genes (7): IDH2, VDAC2, AQP3, VDAC1, CTSD, CTSA, CTSZ
